Paper: PMC11510923
Gene lists read by software from the paper's tables and supplementary files (Rummagene). Names were converted to human gene symbols, whatever the organism studied; row order is not kept.

Column: toxics-12-00719.nxml-Table_1-Gene
Genes (8): ERN1, EIF2AK3, DDIT3, NQO1, ATF4, ATF6, XBP1, HSPA5
